Paper: PMC3545285
Gene lists read by software from the paper's tables and supplementary files (Rummagene). Names were converted to human gene symbols, whatever the organism studied; row order is not kept.

Column: ECAM2012-794970.nxml--Gene
Caption: using a Rotor-Gene Q (QIAGEN, Hilden, Germany). Sequences of the primers are shown in **Table 1**  Primers sequences used for real-time PCRGAPDHReverseIFN-γIL-1βIL-4IL-10IL-12AIL-12BIP-10
Genes (7): CXCL10 GAPDH IL10 IL12A IL12B IL1B IL4
